Paper: PMC11703252
Source: Rummagene, which extracts columns of genes from supplementary tables. Genes are given as human symbols even where the study used another organism, and not in the table's order.

Column: media-10.xlsx-Supp_Table_S10B-Unnamed_1
Genes (621): ABCA7, ABCC12, ABI1, ABLIM3, ABRACL, ACAA2, ACAT2, ACOT7, ACTN1, ACTR3B, ADAM11, ADAM19, ADAMTS8, ADAP1, ADCK1, ADCK5, ADGRB1, ADGRB2, ADGRB3, ADISSP, ADRA2A, AFAP1, AGRN, AHCTF1, AHCYL1, AKAP5, ALPL, AMDHD2, AMOTL1, ANKRD52, ANKS1A, ANXA6, ANXA7, APBA2, APBB1, APBB3, APEH, AREL1, ARHGAP20, ARHGAP44, ARHGEF2, ARK2C, ARL4D, ARL6IP1, ARMCX2, ARPC2, ARPP19, ASAP2, ASPH, ASPHD2, ATAD2, ATG16L1, ATP1A3, ATP1B1, ATP2B2, ATP6V0B, ATXN7L2, AZI2, B3GALT6, B3GNT2, B3GNT7, B4GALNT1, B4GALT2, BAD, BAG3, BASP1, BBLN, BCL11A, BDNF, BEGAIN, BMAL2, BOP1, BRAP, BRINP1, BTF3, BTG1, C19orf12, C6orf141, C8orf34, CACNA1G, CACNA1H, CACNB1, CACNB3, CACNG3, CACNG4, CALM1, CALU, CAMK1, CAMK2B, CAP2, CARMIL3, CBARP, CCDC184, CCNA1, CCND2, CCNY, CDC5L, CDH18, CDK5, CDK5R2, CDK8, CDKN2D, CEBPB, CEBPD, CELF3, CELF4, CELF5, CHRM2, CHRNA4, CIRSR, CIT, CKAP2, CLDN1, CLPB, CLPTM1L, CLSTN3, CLU, CNBP, CNN3, CNOT8, CNR1, COL5A3, COMMD2, COMMD7, COPS9, CORO1A, CPNE5, CRMP1, CSNK1G2, CSPG5, CUL1, CWC15, CX3CL1, CXADR, CXCL5, CYB561D1, CYC1, CYCS, CYP24A1, CYP26B1, DAGLA, DBNDD1, DCLK1, DDX24, DDX6, DESI1, DGAT1, DGKZ, DHCR24, DHRS7, DIO2, DIRAS2, DIS3, DLG3, DNAJB5, DNMT1, DOK5, DOK6, DPF1, DPY19L3, DUSP14, EAPP, EBAG9, EEIG2, EFNB3, EFR3B, EGR1, EGR3, EI24, EIF1, EIF1B, EIF3E, EIF3H, ELFN1, EPB41L5, EPHB2, EPHB3, ERGIC1, ERICH3, ETV1, ETV5, EXPH5, EXTL1, FABP3, FAM131A, FAM171A2, FAM174A, FAM219B, FASN, FBLN2, FBXO21, FBXO9, FEM1C, FGD1, FGF2, FJX1, FLII, FLRT1, FLYWCH2, FMN1, FMN2, FMNL1, FREM3, FSCN1, FSD1, FTO, FUNDC1, FZD1, GABARAP, GABARAPL2, GABRD, GADD45A, GALNT11, GALNT14, GALNT8, GALNT9, GAS2L1, GATD1, GBA2, GGCT, GKAP1, GLCE, GLT1D1, GMDS, GNAL, GNAO1, GNG7, GNPTAB, GOLGA5, GPR137, GPR158, GPR26, GRAMD4, GRIK3, GRIK4, GSE1, GYG1, H1-2, H2AZ2, HIF1A, HIPK3, HIVEP2, HMCES, HMGCLL1, HMGCR, HMGCS1, HNRNPD, HNRNPK, HOMER1, HPCA, HSPA12A, HSPBP1, ICMT, IGF1, IGFBP6, IGSF21, IL34, IL6ST, IMPA1, INKA2, IRGQ, ISLR2, ITPKA, JAKMIP1, JPT1, KCNA1, KCNC3, KCNF1, KCNG1, KCNH2, KCNH3, KCNIP3, KCNK1, KCNK2, KCNK4, KCNN1, KCNS3, KCTD17, KIF21B, KIF3C, KIF5A, KL, KLF16, LAPTM4A, LARGE1, LBH, LDB2, LDLRAD4, LGI2, LIMD2, LINGO1, LMO4, LPCAT1, LPCAT4, LRFN4, LRP8, LRRC4, LRRN2, LRTM2, LUM, LUZP2, LYPD8, LYPLA1, LYPLA2, MAFG, MAN1A1, MAP1LC3B, MAP3K5, MAPK11, MARCHF4, MARF1, MARK1, MARK2, MAT2B, MBD4, MCAT, MCHR1, MCL1, MCM6, MCRIP1, MDGA1, MEIS3, MFHAS1, MGAT4B, MGST1, MMD, MMP17, MN1, MON1A, MPPED1, MRFAP1, MRFAP1L1, MRPL28, MSMO1, MTPN, MVD, MYADM, MYH10, NACC1, NAT14, NCAN, NDC1, NDRG3, NDRG4, NECAB1, NECAB3, NECTIN1, NECTIN3, NETO2, NEURL1, NGEF, NIPSNAP3B, NMU, NNAT, NOL4L, NPM3, NPTN, NPTX2, NREP, NRG3, NRSN2, NRXN2, NSMF, NT5DC3, NTNG2, NWD2, NYAP1, OGA, OGFR, OLFM1, ORC3, OSBP2, OSBPL3, OSMR, P2RX5, PAFAH1B1, PAICS, PAIP1, PAIP2, PAK5, PALLD, PARD6A, PARK7, PARM1, PCBP2, PCDH20, PCDHAC2, PCDHGC5, PCP4L1, PCSK2, PDCD11, PDE2A, PDHB, PDXP, PGP, PHACTR1, PHF20, PHF24, PIM1, PINK1, PITPNM2, PLCL2, PLEKHF2, PLEKHM3, PLPPR1, PLPPR2, PLPPR4, PLXNA1, PNPLA3, POMGNT1, PPARG, PPEF1, PPP1CA, PPP1R14C, PPP1R37, PPP2CB, PPP6R1, PRKCB, PRKCZ, PRXL2A, PSMD10, PTMS, PTPN9, PTPRN2, PTPRS, QARS1, R3HDM2, R3HDM4, RAB15, RAB35, RAB3A, RAB3D, RAB40C, RABGAP1, RABGGTA, RAD1, RALA, RAP1GAP, RAPH1, RASGRF1, RASGRP1, RASSF5, RBBP5, RBBP7, RBBP9, REEP1, REEP2, RFK, RFTN1, RGS4, RGS7BP, RGS8, RHOBTB2, RIDA, RIMKLA, RIMOC1, RIMS2, RIPOR1, RITA1, RLF, RMI1, RMND5B, RNF123, RNF19A, RPA1, RPH3A, RPL15, RPL26, RPL34, RPL35A, RPS27A, RPS5, RPS7, RPUSD1, RTL6, RTN2, RTN4R, RTN4RL2, RXRB, S100A9, SAMD5, SBDS, SBK1, SCAP, SCN3B, SELENOT, SENP6, SERINC3, SERP1, SERTAD4, SESN1, SETBP1, SEZ6, SFXN1, SH3BGRL, SH3RF1, SLC17A7, SLC1A6, SLC24A3, SLC25A22, SLC27A4, SLC29A4, SLC2A6, SLC32A1, SLC35G1, SLC46A3, SLC60A1, SLC8A2, SLC8A3, SMAD1, SMAD3, SMAD5, SMARCA1, SMDT1, SMIM10L1, SMPD3, SMURF1, SNRNP27, SNX25, SOBP, SORBS2, SOX4, SPARCL1, SPCS3, SPEF1, SQLE, SREBF2, SRF, SRGAP2, SRP68, SSB, SSBP4, SST, SSTR1, STARD4, STK24, STK26, STK32C, STK40, STOM, STRIP2, STRN4, STX1A, SULF2, SYNGAP1, SYNGR3, SYNPO, SYP, SYT12, SYT3, SYT5, SYTL2, TACC2, TBC1D22B, TBC1D30, TBC1D9, TCF7L2, TGFBR3L, THY1, TIPRL, TLCD3B, TMEFF1, TMEM121B, TMEM158, TMEM169, TMEM183A, TMEM184B, TMEM198, TMEM240, TMEM38A, TMEM63B, TNFAIP1, TOLLIP, TP53BP2, TPD52, TPP1, TPST1, TRAF3, TRIB2, TRIM3, TSC22D1, TSC22D3, TSG101, TSPAN17, TTC9B, TTPAL, TTYH3, TUBA4A, TUBB, TUBB2A, TUBB3, TWF2, TXNL4A, UBE2Q2, UBE2QL1, UCK2, ULK3, USP1, USP12, UST, UTP18, VASH1, VAV2, VIPR1, WNT7A, WNT7B, WSB2, WWC1, XRCC5, XYLT1, YAP1, YWHAE, ZBTB18, ZBTB33, ZDHHC8, ZFAND1, ZFX, ZNF467, ZNF521, ZNRF1, ZSWIM4
